Paper: PMC10929188
Gene lists read by software from the paper's tables and supplementary files (Rummagene). Names were converted to human gene symbols, whatever the organism studied; row order is not kept.

Column: ijbsv20p1744s1.pdf-3-SLC2A1-DT
Genes (17): ALB ANXA2 ATP5F1A ATP5F1B EFHD2 EIF4A1 EIF5A ETFA H1-6 H3-3B H3C1 HBA1 HBB KRT1 KRT10 KRT14 KRT2

Column: ijbsv20p1744s1.pdf-3-Antisense
Genes (15): ACTB ALB ANXA2 EFHD2 EIF4A1 EIF5A ETFA H2AC21 H3-3B H3C1 H3C15 HBB HSP90AA1 KRT1 KRT10

Column: ijbsv20p1744s1.pdf-3-Differential_protein
Genes (9): ATP5F1A ATP5F1B H1-6 H4C11 HBA1 KRT6B RPLP0 TUBA1C YWHAZ

Column: ijbsv20p1744s1.pdf-4-HIST1H4J
Genes (15): ACTB ATP5F1A ATP5F1B H2AC21 H3C15 HRNR HSP90AA1 KRT1 KRT5 KRT6B KRT9 RPLP0 RPSA TUBA1C YWHAZ
